Paper: PMC11613897
Source: Rummagene, which extracts columns of genes from supplementary tables. Genes are given as human symbols even where the study used another organism, and not in the table's order.

Column: mmc1.xlsx-Table_S2-Gene; mmc1.xlsx-Table_S3-gene; mmc1.xlsx-Table_S4-Gene; mmc1.xlsx-Table_S5-Gene
Genes (5): BRCA1, ATM, PALB2, BRCA2, CHEK2
